Gene lists read by software from the paper's tables and supplementary files (Rummagene). Names were converted to human gene symbols, whatever the organism studied; row order is not kept.

Genes (11): GNS IDUA GALNS GLB1 HGSNAT HYAL1 GUSB ARSB SGSH IDS NAGLU
Column: children-12-01530.nxml-Table_1-Causative_Gene

Paper: PMC12651789
